Gene lists read by software from the paper's tables and supplementary files (Rummagene). Names were converted to human gene symbols, whatever the organism studied; row order is not kept.

Genes (15): CEACAM1, CEACAM6, DCAF12L2, HES6, HUNK, KLF5, MLLT3, MUC16, MUC4, PTHLH, S100P, SOX2, SSX1, TMPRSS2, TNFSF10
Column: MCS005629Xu.nxml--Up-regulated_genes
Caption: ≥3 with 184 genes up-regulated and 114 genes down-regulated in M1 (Supplemental File 4). **Table 2**  Top differentially regulated genes between T1 and M1Gene SymbolTFF1PGRGREB1SCGB2A2CYP24A1DACH1AREGRGS7PTPRTNTRK3SCUBE2KRT5IGF1RCOX6CCCND1

Genes (15): AREG, CCND1, COX6C, CYP24A1, DACH1, GREB1, IGF1R, KRT5, NTRK3, PGR, PTPRT, RGS7, SCGB2A2, SCUBE2, TFF1
Column: MCS005629Xu.nxml--Unnamed_4

Paper: PMC7784492
